Paper: PMC4650403
Gene lists read by software from the paper's tables and supplementary files (Rummagene). Names were converted to human gene symbols, whatever the organism studied; row order is not kept.

Column: 13075_2015_840_MOESM1_ESM.docx-0-Genes
Genes (9): ADAMTS5 COL1A1 COL2A1 MMP13 MMP3 NGF SOX9 TIMP1 TIMP3
